Paper: PMC3500164
Gene lists read by software from the paper's tables and supplementary files (Rummagene). Names were converted to human gene symbols, whatever the organism studied; row order is not kept.

Column: 1479-7364-4-5-345.nxml--Human
Caption: FOX family consists of 50 members in the human genome (plus two known pseudogenes, FOXO**1**)  List of the FOX genes in humans and mice, chromosomal locations and percentage sequence similarity between the human and mouse orthologous proteinsOrthologueFOXA1AFOXA2FOXA3FOXB1FOXB2FOXC1FOXC2FOXD1FOXD2FOXD3FOXD4FOXE1FOXE3FOXF1FOXF2FOXG1FOXH1FOXI1FOXI2FOXI3FOXJ1FOXJ2FOXJ3FOXK1FOXK2FOXL1FOXL2FOXM1FOXN1FOXN2FOXN3FOXN4FOXO1FOXO3FOXO4FOXO6FOXP1FOXP2FOXP3FOXP4FOXQ1FOXR1FOXR2FOXS1
Genes (49): FOXA1, FOXA2, FOXA3, FOXB1, FOXB2, FOXC1, FOXC2, FOXD1, FOXD2, FOXD3, FOXD4, FOXD4L1, FOXD4L3, FOXD4L4, FOXD4L5, FOXD4L6, FOXE1, FOXE3, FOXF1, FOXF2, FOXG1, FOXH1, FOXI1, FOXI2, FOXI3, FOXJ1, FOXJ2, FOXJ3, FOXK1, FOXK2, FOXL1, FOXL2, FOXM1, FOXN1, FOXN2, FOXN3, FOXN4, FOXO1, FOXO3, FOXO4, FOXO6, FOXP1, FOXP2, FOXP3, FOXP4, FOXQ1, FOXR1, FOXR2, FOXS1

Column: 1479-7364-4-5-345.nxml--Mouse
Genes (43): FOXA2, FOXA3, FOXB1, FOXB2, FOXC1, FOXC2, FOXD1, FOXD2, FOXD3, FOXD4, FOXE1, FOXE3, FOXF1, FOXF2, FOXG1, FOXH1, FOXI1, FOXI2, FOXI3, FOXJ1, FOXJ2, FOXJ3, FOXK1, FOXK2, FOXL1, FOXL2, FOXM1, FOXN1, FOXN2, FOXN3, FOXN4, FOXO1, FOXO3, FOXO4, FOXO6, FOXP1, FOXP2, FOXP3, FOXP4, FOXQ1, FOXR1, FOXR2, FOXS1
